Paper: PMC11034671
Source: Rummagene, which extracts columns of genes from supplementary tables. Genes are given as human symbols even where the study used another organism, and not in the table's order.

Column: pone.0302388.s009.tsv--name
Genes (559): ALX3, ARGFX, ARNT2, ASCL1, ATF2, ATF3, ATF4, ATF6, ATF7, ATOH7, BACH1, BACH2, BARHL1, BARHL2, BARX1, BARX2, BATF, BATF3, BCL6, BCL6B, BHLHE22, BHLHE23, BHLHE40, BHLHE41, BSX, CDX1, CDX2, CDX4, CEBPA, CEBPB, CEBPD, CEBPE, CEBPG, CENPB, CLOCK, CREB1, CREB3, CREB3L1, CREB3L4, CREM, CTCF, CTCFL, CUX1, CUX2, DBP, DLX5, DLX6, DMRT3, DMRTA2, DMRTC2, DPRX, DRGX, DUX4, DUXA, E2F1, E2F2, E2F3, E2F4, E2F6, E2F7, E2F8, EBF1, EBF3, EGR1, EGR2, EGR3, EGR4, EHF, ELF1, ELF2, ELF3, ELF4, ELF5, ELK1, ELK3, ELK4, EMX1, EMX2, EN1, EN2, EOMES, ERF, ERG, ESR1, ESR2, ESRRA, ESRRB, ESX1, ETS1, ETS2, ETV1, ETV2, ETV3, ETV4, ETV5, ETV6, EVX1, EVX2, FERD3L, FEV, FIGLA, FLI1, FOS, FOSL1, FOSL2, FOXA1, FOXA2, FOXA3, FOXB1, FOXC1, FOXC2, FOXD1, FOXD2, FOXE1, FOXF2, FOXG1, FOXH1, FOXI1, FOXK1, FOXK2, FOXL1, FOXN3, FOXO3, FOXO4, FOXO6, FOXP1, FOXP2, FOXP3, GABPA, GATA1, GATA2, GATA3, GATA4, GATA5, GATA6, GBX1, GBX2, GCM1, GCM2, GFI1, GLI2, GLI3, GLIS1, GLIS2, GLIS3, GMEB2, GRHL1, GRHL2, GSC, GSC2, GSX1, GSX2, HAND2, HES1, HES2, HES5, HES6, HES7, HESX1, HEY1, HEY2, HIC2, HIF1A, HINFP, HLF, HLTF, HMBOX1, HNF1A, HNF1B, HNF4A, HNF4G, HOXA1, HOXA10, HOXA13, HOXA2, HOXA4, HOXA5, HOXA6, HOXA7, HOXA9, HOXB13, HOXB2, HOXB3, HOXB4, HOXB5, HOXB6, HOXB7, HOXB8, HOXB9, HOXC10, HOXC11, HOXC12, HOXC13, HOXC4, HOXC8, HOXC9, HOXD10, HOXD11, HOXD12, HOXD13, HOXD3, HOXD4, HOXD8, HOXD9, HSF1, HSF2, HSF4, IKZF1, INSM1, IRF1, IRF2, IRF3, IRF4, IRF5, IRF6, IRF7, IRF8, IRF9, ISL2, ISX, JDP2, JUN, JUNB, JUND, KLF10, KLF11, KLF13, KLF14, KLF15, KLF16, KLF17, KLF2, KLF3, KLF4, KLF5, KLF6, KLF9, LBX1, LBX2, LEF1, LHX1, LHX2, LHX5, LHX6, LHX9, LIN54, LMX1A, LMX1B, MAF, MAFA, MAFF, MAFG, MAFK, MAX, MAZ, MEF2A, MEF2B, MEF2C, MEF2D, MEIS1, MEIS2, MEIS3, MEOX1, MEOX2, MGA, MITF, MIXL1, MLX, MLXIPL, MNT, MNX1, MSANTD3, MSC, MSGN1, MSX1, MSX2, MTF1, MXI1, MYB, MYBL1, MYBL2, MYC, MYCN, MYF5, MYF6, MYOD1, MYOG, MZF1, NEUROD1, NEUROD2, NEUROG1, NEUROG2, NFAT5, NFATC1, NFATC2, NFATC3, NFATC4, NFE2, NFE2L1, NFIA, NFIB, NFIC, NFIL3, NFIX, NFKB1, NFKB2, NFYA, NFYB, NFYC, NHLH1, NHLH2, NKX2-2, NKX2-3, NKX2-5, NKX2-8, NKX6-1, NKX6-2, NKX6-3, NOTO, NR1D1, NR1D2, NR1H4, NR1I2, NR1I3, NR2C1, NR2C2, NR2F1, NR2F2, NR3C1, NR3C2, NR4A1, NR4A2, NR5A1, NR6A1, NRF1, NRL, OLIG1, OLIG2, OLIG3, ONECUT1, ONECUT2, ONECUT3, OSR1, OSR2, OTX1, OTX2, OVOL1, OVOL2, PAX1, PAX3, PAX4, PAX5, PAX6, PAX7, PAX9, PBX1, PBX2, PBX3, PDX1, PHOX2A, PHOX2B, PITX1, PITX2, PITX3, PKNOX1, PKNOX2, PLAG1, PLAGL2, POU1F1, POU2F1, POU2F2, POU2F3, POU3F1, POU3F2, POU3F3, POU3F4, POU4F1, POU4F2, POU4F3, POU5F1, POU5F1B, POU6F1, POU6F2, PPARD, PPARG, PRDM1, PRDM4, PROP1, PROX1, PRRX1, PRRX2, RARA, RAX, RAX2, RBPJ, REL, RELA, RELB, REST, RFX1, RFX2, RFX3, RFX4, RFX5, RFX7, RHOXF1, RORA, RORB, RORC, RREB1, RUNX1, RUNX2, RUNX3, RXRB, RXRG, SCRT1, SCRT2, SHOX, SIX1, SIX2, SMAD3, SMAD5, SNAI1, SNAI2, SNAI3, SOHLH2, SOX10, SOX12, SOX13, SOX14, SOX15, SOX18, SOX2, SOX21, SOX4, SOX8, SOX9, SP1, SP2, SP3, SP4, SP8, SP9, SPDEF, SPI1, SPIB, SPIC, SREBF1, SREBF2, SRF, SRY, STAT1, STAT3, TBP, TBR1, TBX1, TBX15, TBX18, TBX19, TBX2, TBX20, TBX21, TBX3, TBX4, TBX5, TBX6, TBXT, TCF3, TCF4, TCF7, TCF7L1, TCF7L2, TCFL5, TEAD1, TEAD2, TEAD3, TEAD4, TEF, TFAP2A, TFAP2B, TFAP2C, TFAP2E, TFAP4, TFCP2, TFDP1, TFE3, TFEB, TFEC, TGIF1, TGIF2, TGIF2LX, TGIF2LY, THAP1, THAP11, THRB, TLX2, TP53, TP63, TP73, TWIST1, UNCX, USF1, USF2, VAX1, VAX2, VDR, VENTX, VEZF1, VSX1, VSX2, XBP1, YY1, YY2, ZBED1, ZBTB12, ZBTB14, ZBTB18, ZBTB26, ZBTB32, ZBTB33, ZBTB6, ZBTB7A, ZBTB7B, ZBTB7C, ZEB1, ZFP42, ZFP57, ZIC1, ZIC3, ZIC4, ZIC5, ZKSCAN1, ZKSCAN5, ZNF135, ZNF136, ZNF140, ZNF143, ZNF148, ZNF16, ZNF24, ZNF263, ZNF274, ZNF282, ZNF317, ZNF341, ZNF354C, ZNF382, ZNF384, ZNF410, ZNF449, ZNF460, ZNF528, ZNF652, ZNF682, ZNF684, ZNF740, ZNF75D, ZSCAN29, ZSCAN4

Column: pone.0302388.s010.tsv--name
Genes (55): BACH1, EHF, ELF1, ELF2, ELF3, ELF4, ELF5, ELK1, ELK4, ERF, ERG, ESRRA, ETS1, ETS2, ETV1, ETV2, ETV4, ETV5, ETV6, FLI1, GABPA, GATA2, GATA4, GATA5, HES1, HOXC8, IKZF1, KLF10, KLF2, KLF3, KLF4, KLF5, KLF6, LHX5, LMX1A, LMX1B, MAF, MAFA, MAFK, MITF, NFIB, NR5A1, PHOX2B, PPARD, RXRB, RXRG, SOHLH2, SPI1, SPIB, SPIC, TFE3, TFEB, TFEC, THRB, ZBTB7A
